Paper: PMC5424617
Source: Rummagene, which extracts columns of genes from supplementary tables. Genes are given as human symbols even where the study used another organism, and not in the table's order.

Column: v1.xml-Table_1-Genes
Genes (41): ACAN COL10A1 NSMCE2 LARP7 GHR COL2A1 NF1 IHH LIG4 IGF2 BRF1 COL11A1 POC1A FBN1 PRKAR1A CRIPT PTH1R SHOX HRAS GNAS LMNA SOX11 SOX9 STAT5B PTHLH SMARCAL1 FGD1 ALMS1 ANKRD11 SRCAP IGFALS RPS6KA3 HSPG2 PDE4D TRIM37 PCNT COMP DHCR7 IGF1R BLM IGF1
